Paper: PMC6419595
Gene lists read by software from the paper's tables and supplementary files (Rummagene). Names were converted to human gene symbols, whatever the organism studied; row order is not kept.

Column: cmar-11-2109.nxml--Regulation
Caption: validation of their expression trend in response to overexpression of DR7 in U87 cells (**Table 1**)  The important DR7 target genes associated with tumor progression identified by mRNA microarray in the U87 cellsUpIL8MMP3IL6DownFN1TP53TIMP2ITGB5
Genes (7): CXCL8, FN1, IL6, ITGB5, MMP3, TIMP2, TP53
